Paper: PMC9385964
Source: Rummagene, which extracts columns of genes from supplementary tables. Genes are given as human symbols even where the study used another organism, and not in the table's order.

Column: Table2.docx-0-ACVR1
Caption: Click here for additional data file
Genes (13): ATRX, CDK4, DDR2, ESR1, FLT4, HMCN1, KIT, MLH1, NF1, PDGFRB, PTCH1, STAG2, VEGFB

Column: Table2.docx-0-AKT1
Caption: Click here for additional data file
Genes (13): B2M, CDK6, DDX3X, FAT1, FLT1, FUBP1, HNF1A, KLF4, MPL, NF2, PIK3CA, PTEN, SDHA

Column: Table2.docx-0-AKT2
Caption: Click here for additional data file
Genes (11): CDKN2A, FBXW7, GNA11, HRAS, KDR, KRAS, MSH2, NOTCH1, PIK3CB, PTPN11, SETD2

Column: Table2.docx-0-ALK
Caption: Click here for additional data file
Genes (14): BCOR, CDKN2B, DNMT3A, FGF4, GNAQ, IDH1, MAP2K1, MSH6, NR3C1, PIK3R1, RAF1, SMAD4, TP53, VHL

Column: Table2.docx-0-APC
Caption: Click here for additional data file
Genes (12): CDKN2C, EGFR, FGFR1, GNAS, IDH2, MAPK1, MTOR, NRAS, PLCG1, RB1, SMARCA4, TRAF7

Column: Table2.docx-0-AR
Caption: Click here for additional data file
Genes (9): BRCA1, CHEK2, FGFR2, H3-3A, IRS2, MDM2, PMS2, SMARCB1, TSC1

Column: Table2.docx-0-ARAF
Caption: Click here for additional data file
Genes (10): BRCA2, CIC, ERBB2, HDAC4, JAK1, MDM4, MYC, POLE, SMARCE1, TSC2

Column: Table2.docx-0-ARID2
Caption: Click here for additional data file
Genes (12): CBL, CTNNB1, ERBB3, FGFR4, H3C2, JAK2, MEN1, MYCN, POLR2A, RGPD3, SMO, USP8

Column: Table2.docx-0-ATM
Caption: Click here for additional data file
Genes (11): CCND2, DAXX, ERBB4, FLT3, H3C3, KDM5A, PDGFRA, PPM1D, RICTOR, SRC, VEGFA

Column: Table1.docx-0-SNV_5
Caption: Click here for additional data file
Genes (6): ATRX, BRCA2, H3C2, IDH1, KRAS, TP53

Column: Table1.docx-0-SNV_7; Table1.docx-0-CNV
Caption: Click here for additional data file
Genes (5): CDK4, CDK6, H3-3A, IRS2, PTEN
